Paper: PMC3909537
Source: Rummagene, which extracts columns of genes from supplementary tables. Genes are given as human symbols even where the study used another organism, and not in the table's order.

Column: v1.xml-Table_1-Gene_alternate_names
Genes (5): NLRX1, NLRP3, AIM2, NLRC5, RIGI
